Paper: PMC12235933
Source: Rummagene, which extracts columns of genes from supplementary tables. Genes are given as human symbols even where the study used another organism, and not in the table's order.

Column: 12964_2025_2337_MOESM2_ESM.csv--Target
Genes (359): DYRK2, EPHB6, TNK2, CSNK1G2, STK10, CAMK1D, DDR2, ACVR2A, ITK, ULK1, RIOK1, CLK1, CLK2, INSRR, CDKL2, PRKD3, MAP3K13, STK3, BMX, CIT, PTK6, TLK1, SRMS, PRKCQ, MAP3K10, MYLK, CAMK2D, PAK4, EPHA5, SRPK3, RPS6KB1, MTOR, BLK, EPHA7, TGFBR1, SLK, EPHA3, ZAP70, NIM1K, MAPK8, PIK3CD, CSNK1D, DAPK3, CDC42BPA, AXL, OSR1, WEE2, TGFBR2, ROCK2, SGK3, CAMK2A, MAPK7, EPHA2, PKN2, MAPK10, DDR1, PIK3C2G, BMPR1B, MAPK9, MAP3K19, STK36, PRKD1, ERBB2, CLK3, MARK2, IRAK1, CDKL5, MELK, CDK14, TEK, MET, TNK1, PDGFRA, EPHB2, CDK18, SNRK, FGFR3, CHEK2, TAOK3, FGFR2, EPHB4, STK39, CDK4, PIK3C2B, CDK16, MERTK, FGR, GRK3, FLT3, MAK, CSNK2A2, MAP4K4, FLT1, RIOK3, MAP3K11, SYK, MKNK1, TSSK1B, MAP3K5, PAK5, FLT4, IRAK3, ACVR1, PHKG1, BMP2K, TSSK3, SGK1, CDK11B, MAP2K3, MAP3K6, HIPK4, STK16, MAPK3, HIPK1, CDKL3, LTK, HIPK2, GSK3B, FGFR4, PIKFYVE, CDK17, BRSK1, MARK3, TLK2, PAK3, MARK1, CAMK2B, SIK2, PRKG1, PIK3CG, PLK1, WNK1, STK35, MAP2K7, STK25, PRKG2, MYLK2, TXK, DAPK2, ALK, EIF2AK2, EPHA6, NTRK3, CAMK4, TNIK, AURKC, WNK4, LIMK2, LYN, LATS2, NEK5, CDC42BPG, STK26, EIF2AK1, CDK11A, CHUK, MAP2K1, BMPR2, PIK3C3, NLK, WNK3, MYO3A, CAMK2G, AKT1, SIK3, PAK2, PLK2, MAPKAPK5, HUNK, EPHA8, NEK11, FER, COQ8A, BTK, MAPK1, TAOK1, MAP3K3, STK38L, AAK1, CHEK1, PLK3, CAMK1G, EGFR, MAP2K2, PIK3CA, NEK10, ACVRL1, PTK2, GRK1, RET, NEK2, NTRK1, PI4KB, TBK1, INSR, WEE1, DYRK1A, DCLK3, TESK1, EPHB1, PIP4K2C, MST1, RIOK2, RAF1, STK32C, ERBB3, MAPK15, BUB1, STK32A, PIP5K1C, PRKCI, LRRK2, SRPK1, SRPK2, CSNK1G3, PDPK1, TRPM6, RIPK4, PIM2, IGF1R, MAP4K3, RIPK2, SGK2, IKBKE, MAP3K15, PIM3, CSNK1A1, TNNI3K, MAP2K5, CSNK1G1, CSF1R, MKNK2, CAMKK2, PTK2B, NEK1, ROCK1, PKMYT1, PRKCD, CDK5, MYLK4, NUAK2, PRKX, MATK, GAK, CDK3, MAP4K5, CDKL1, NEK4, CSK, DSTYK, MARK4, CDK7, PIM1, DCLK1, CLK4, CDC42BPB, PAK1, MUSK, NEK6, CDK2, FES, CAMK1, MAP3K9, DAPK1, STK17B, ERN1, BRSK2, PKN1, MAPKAPK2, AKT3, CDK15, ULK3, MAP3K20, FYN, MAP2K6, CDK9, MAST1, LIMK1, SRC, LCK, FRK, EPHA1, CDK8, RIPK1, ABL2, BRAF, PIP5K1A, MST1R, STK17A, IRAK4, PRKD2, TIE1, STK11, EPHA4, ULK2, AURKB, BMPR1A, GSK3A, STK33, MAP4K1, MAP4K2, MYO3B, WNK2, KDR, GRK4, ACVR1B, NEK9, GRK7, PLK4, AKT2, DCLK2, TEC, DMPK, PHKG2, CSNK1E, TAOK2, KIT, PAK6, TTK, PIP4K2B, EPHB3, MAP3K2, NEK3, VRK2, NUAK1, AURKA, NTRK2, CASK, PDGFRB, STK24, CILK1, FGFR1, PIK3CB, NEK7, TYRO3, ANKK1, ERBB4, MINK1, PRKCH, HCK, CDK13, LATS1, MAP3K1, MAP3K4, MAP2K4, HASPIN, DYRK1B, CAMKK1, PRKCE, ROS1, ACVR2B, SBK1, COQ8B, STK32B, IKBKB, HIPK3, CSNK2A1, CSNK1A1L, GRK2
